Gene lists read by software from the paper's tables and supplementary files (Rummagene). Names were converted to human gene symbols, whatever the organism studied; row order is not kept.

Genes (94): ADAR ANXA7 AR ARID1A ASNS BAK1 BAP1 BAX BCL2 BCL2L1 BECN1 BRCA2 CASP3 CASP7 CASP8 CAV1 CCNB1 CCNE1 CCNE2 CDH3 CDK1 CDKN1A CDKN1B CHEK1 CHEK2 COL6A1 COPS5 CTNNB1 DIRAS3 DVL3 EEF2 EEF2K EGFR EIF4EBP1 EIF4G1 ERBB2 ERRFI1 ESR1 FASN FN1 FOXM1 G6PD GAB2 GAPDH GATA3 INPP4B KIT MAP2K1 MAPK14 MAPK8 MAPK9 MET MSH2 MSH6 MTOR MYH11 MYH9 NDRG1 NOTCH1 NRAS PARP1 PCNA PDCD4 PDK1 PEA15 PGR PREX1 PRKAA1 PTEN RAB25 RAD50 RAF1 RBM15 RPS6 RPS6KA1 RPS6KB1 SETD2 SMAD4 SQSTM1 SRC SRSF1 STAT3 STMN1 SYK TFRC TP53 TSC1 TSC2 TUBA1B XBP1 XRCC5 YBX1 YWHAB YWHAE
Column: IJC-151-95-s003.xlsx-miRNA-protein_correlation-Gene_symbol; IJC-151-95-s005.xlsx-miRNA-protein_correlation-Gene_symbol
Caption: correlations between these miRNAs and the TCGA reverse phase protein array (RPPA) data (Table **S7**)  Table S7 Correlation tests in TCGA data for the miRNAs shown in Figure 4. The correlation tests were done on the expression levels of miRNAs and their putative targets as predicted by TargetScan, and between miRNAs and protein levels as reported by protein expression arrays. Only significant correlations are reported. Information about miRNA target prediction is given in the form of cumulative context++ scores and number and types of binding sites on the target mRNA. Site types as explained by TargetScan: 8mer: An exact match to positions 2 to 8 of the mature miRNA (the seed + position 8) followed by an ‘A’. 7mer‐1A: An exact match to positions 2 to 7 of the mature miRNA (the seed) followed by an ‘A’. 7mer‐m8: An exact match to positions 2 to 8 of the mature miRNA (the seed + position 8). 6mer: An exact match to positions 2 to 7 of the mature miRNA (the seed). Non‐canonical: Extensive complementarity outside the seed region  Click here for additional data file

Paper: PMC9303785
